Paper: PMC7566513
Source: Rummagene, which extracts columns of genes from supplementary tables. Genes are given as human symbols even where the study used another organism, and not in the table's order.

Column: 41467_2020_19042_MOESM8_ESM.xlsx-Figure_S5-Figure_S5b_qPCR_was_used_for_analyze_the_expression_of_pericyte_markers_in_CNC_PCs_and_HBVPs
Genes (10): ABCC9, ANPEP, COL1A1, COL1A2, DLK1, IFITM1, KCNJ8, LUM, PDGFRA, TBX18

Column: 41467_2020_19042_MOESM8_ESM.xlsx-Figure_S7-Figure_S7b_qPCR_were_used_for_analyze_the_expression_of_posterior_HOX_genes_in_hPSC-CNC_PCs_and_hPSC-MP_PCs
Genes (5): HOXA11, HOXC10, HOXC11, HOXC12, HOXD10

Column: 41467_2020_19042_MOESM1_ESM.docx-0-Gene
Caption: the protocols based on dual SMAD inhibition and WNT activation described previously19–21 (Supplementary Fig. **1a**)  Supplementary Information
Genes (27): ABCC9, ANPEP, COL1A1, COL1A2, CSPG4, DLK1, GAPDH, HOXA1, HOXA11, HOXB1, HOXC10, HOXC11, HOXC12, HOXD10, IFITM1, KCNJ8, KLF4, LHX5, LUM, MDK, NANOG, OTX2, PDGFRA, POU5F1, PTN, SOX10, TBX18
